Paper: PMC10963595
Source: Rummagene, which extracts columns of genes from supplementary tables. Genes are given as human symbols even where the study used another organism, and not in the table's order.

Column: Table_1.docx-0-Antibody
Genes (45): ADAM17, ANPEP, APP, BDNF, CCR6, CD180, CD24, CD36, CD38, CD44, CD47, CD63, CD68, CD81, CD9, CDH2, CSPG4, CX3CR1, EGF, ENO2, ERBB2, FCGR1A, GALC, GFAP, GPNMB, ICAM1, IFNGR1, IGF2R, ITGA1, ITGA5, ITGA6, ITGB1, ITGB2, L1CAM, LAMP1, MBP, MOG, NCAM1, PECAM1, PLP1, PROM1, PTPRC, SLC16A1, THY1, VCAM1

Column: Table_3.docx-0-EV_surface_protein
Genes (10): ANPEP, CCR6, CDH2, CSPG4, ITGA1, MBP, MOG, PROM1, PVALB, VCAM1
